Source: Rummagene, which extracts columns of genes from supplementary tables. Genes are given as human symbols even where the study used another organism, and not in the table's order.

Genes (1293): AAK1 ABCB1 ABCB6 ABCC6 ABHD16A ABLIM3 ABR ACACA ACAD8 ACAN ACAP2 ACAT1 ACCS ACD ACE ACHE ACKR3 ACLY ACO1 ACOT7 ACOX1 ACP3 ACP5 ACR ACSS2 ACTB ACTBL2 ACTG1 ACTG2 ACTN4 ACVR1 ADAM10 ADAM11 ADAM17 ADAMTS2 ADAMTS4 ADAMTS5 ADAMTSL1 ADARB2 ADCY1 ADCY5 ADCY8 ADCYAP1 ADCYAP1R1 ADK ADM ADORA1 ADRA1A ADRA1D ADRA2A ADRA2C ADRB1 ADRB2 AGA AGER AGO2 AGT AGXT AHR AHSA1 AHSG AIF1 AIM2 AIMP2 AIP AKR1B1 AKT1 AKT2 ALB ALCAM ALK ALKBH1 ALOX5 AMH AMPH ANGPT1 ANGPT2 ANK1 ANKK1 ANO3 ANTXR2 ANXA1 ANXA2 ANXA5 AOC2 AOC3 AP3B1 APCDD1 APEX1 APLN APLNR APOE APP APRT AQP1 AQP4 AR ARC ARHGEF10 ARHGEF7 ARL2BP ARL6IP1 ARRB2 ARSA ARSD ARTN ARVCF ASAP1 ASAP2 ASCC1 ASIC1 ASIC2 ASIC3 ASPSCR1 ASRGL1 ASTN1 ASTN2 ATAT1 ATF3 ATF5 ATF7 ATF7IP ATL1 ATL3 ATN1 ATP1A2 ATP2B2 ATP2B3 ATP2C2 ATP4A ATP7A ATXN1 ATXN3 AVP AVPR2 B2M B3GAT1 BACE1 BAG1 BAHCC1 BAMBI BBS1 BBS4 BCAR1 BCKDHA BCL2 BCL2L11 BCL6 BCS1L BDKRB2 BDNF BET1 BGN BHLHE22 BID BLOC1S2 BLTP1 BMAL1 BMP1 BMP2 BMP6 BMP7 BMS1 BRD2 BSND C5AR2 C9orf72 CACHD1 CACNA1A CACNA1B CACNA1E CACNA1G CACNA1H CACNA2D1 CACNA2D2 CACNA2D3 CACNB2 CACNB3 CACNG2 CADM3 CALB1 CALB2 CALCA CALCRL CALM1 CALM2 CALM3 CALR CAMK2A CAMK4 CAMKMT CANX CAPG CARD14 CARF CARM1 CASKIN1 CASP1 CASP6 CASP9 CASZ1 CAT CAV1 CCAR1 CCDC6 CCDC8 CCHCR1 CCK CCKBR CCL17 CCL2 CCL22 CCR3 CCR5 CCR7 CCT5 CD14 CD163 CD247 CD274 CD34 CD38 CD4 CD40 CD46 CD68 CD79A CDAN1 CDCA3 CDH12 CDH18 CDK4 CDK5 CDK5R1 CEBPZ CEP43 CFB CHGA CHI3L1 CHLSN CHM CHPT1 CHRM1 CHRM2 CHRM3 CHRNA4 CHRNA7 CHRNB2 CHST3 CHTOP CIB1 CILP CINP CIP2A CIRBP CISD3 CISH CLCN6 CLIC5 CLOCK CLTC CLTCL1 CLU CMC1 CNBP CNKSR3 CNP CNR1 CNR2 CNTN1 CNTN2 CNTN3 CNTNAP1 CNTNAP2 COL11A1 COL11A2 COL18A1 COL1A2 COL5A1 COL5A3 COL9A1 COL9A3 COMMD3 COMP COMT COPE CORO7 COX5A COX8A CPAP CPEB1 CPM CPOX CPSF4 CPT2 CREB1 CRH CRHBP CRIP2 CRK CRLF1 CROT CRTC1 CRYGD CSAD CSE1L CSF1 CSF1R CSK CSNK1D CST3 CTNNA3 CTNNB1 CTRL CTSB CTSK CTSL CTSS CUX1 CX3CL1 CX3CR1 CXCL12 CXCL2 CXCR3 CXCR4 CYB561D2 CYBB CYLD CYP1A2 CYP2B6 CYP2E1 DAB1 DAGLA DAGLB DCLRE1B DDR1 DESI1 DGCR2 DHDDS DHODH DHX40 DICER1 DIP2A DLG2 DLG3 DLG4 DMD DNER DNM1L DNM2 DNMT1 DNMT3A DNMT3B DPT DPYSL2 DPYSL5 DRD2 DRD4 DST DTNBP1 DUSP1 DUSP2 DUT EBI3 EBPL EDN1 EDNRA EDNRB EEF1A2 EFNB1 EFNB2 EGFR EGR1 EHD2 EHMT1 EIF2AK1 EIF2AK2 EIF4E ELAC2 ELANE ELK3 ENO1 ENOSF1 ENPP1 ENPP2 EPHA7 EPHB1 EPHB2 EPHX2 ERBB2 ERCC8 ERN1 ESR1 ESRRB ETFA EYA1 F10 F2R F2RL1 F3 FAAH FABP1 FABP5 FABP7 FANCD2 FAS FDPS FDXR FERMT1 FES FFAR1 FGF18 FHL5 FILIP1L FKBP4 FKBP5 FLNB FLRT3 FLT3 FLT4 FLVCR1 FMR1 FN1 FOLH1 FOS FOSB FOXC1 FPR1 FRMPD4 FSCN1 FSTL1 FTH1 FTSJ1 FYN FZD4 G6PD GABBR1 GABBR2 GABPA GABRA3 GABRB1 GABRD GABRG2 GAD1 GAD2 GAL GAL3ST1 GALNT3 GALR1 GAP43 GDE1 GDNF GEN1 GFAP GFER GFRA2 GFRA3 GGTA1 GGTLC1 GH1 GJA1 GJB1 GLA GLI3 GLO1 GLRA2 GLRA3 GLS2 GMDS GNAO1 GNAQ GNAS GNAZ GNB3 GNG7 GOLGB1 GOLPH3 GORASP1 GPD2 GPER1 GPI GPR171 GPR3 GPR34 GPT GRIA1 GRIA2 GRIA3 GRIN1 GRIN2A GRIN2B GRIN2D GRIN3A GRK2 GRK5 GRK6 GRM1 GRM2 GRM3 GRM4 GRM5 GRM7 GRM8 GRN GRP GRPR GSK3B GSR GSTP1 HBB HBEGF HCLS1 HCN1 HCN2 HCN3 HCRT HCRTR1 HDAC1 HDAC2 HDAC4 HDAC9 HDC HES1 HGF HIF1A HINT1 HIPK2 HLA-B HLA-DRB1 HMGB1 HMOX1 HMOX2 HOMER1 HOXD1 HPR HPS1 HPSE2 HRC HRH1 HRH2 HRH3 HRH4 HSD11B1 HSP90AA1 HSPA8 HSPA9 HTR1A HTR2A HTR2C HTR3B HTR7 HTT IAPP ICAM3 IDE IDUA IFRD1 IGF1 IGF1R IGFALS IKBKB IL10RB IL17D IL17RD IL1B IL27 IL2RB IL33 IL6ST IMPACT INPP5J INSR IQCB1 IRAG1 IRAK1 IRS1 ITGAM ITGB1 ITIH4 ITSN2 JAK2 JMJD6 JPT1 JTB JUN JUNB JUND KCNA1 KCNA2 KCNB2 KCND2 KCND3 KCNIP3 KCNJ3 KCNJ5 KCNJ6 KCNJ9 KCNK10 KCNK2 KCNK3 KCNK5 KCNN3 KCNQ2 KCNQ3 KCNS1 KCNT1 KDR KHSRP KIF1A KIFBP KIT KLF11 KLF6 KLF7 KLK3 KLK5 KLKB1 KNG1 KRIT1 KRT10 KRT17 KSR2 L1CAM LAMA3 LAMA4 LAMB3 LAMC2 LAT2 LBR LCTL LDHA LEPR LFNG LGALS1 LGALS3 LGI1 LGMN LGR6 LIF LIG3 LIMK1 LOXL2 LPAR1 LPAR2 LPAR5 LPCAT2 LPIN1 LPP LRP1 LRP2 LRRFIP1 LSS LTA LTB LTBP3 LTBP4 LXN LYN LYNX1 LYST LZTR1 MAGI1 MAN1C1 MANEA MAOA MAOB MAP2K1 MAP2K3 MAP2K7 MAP3K7 MAP6 MAPK1 MAPK10 MAPK14 MAPK3 MAPK7 MAPK8 MAPK9 MAPKAP1 MAPT MAS1L MAT2B MATN3 MAVS MAX MBD1 MBP MBTPS1 MC1R MCC MCF2L MCF2L2 MDH2 MECP2 MED12 MEF2D MEFV MEIS1 METTL9 MFAP1 MFAP3 MGAT1 MGLL MGP MIF MMP17 MMP9 MOG MOK MOS MPDZ MPEG1 MPI MPPED2 MRGPRE MRGPRX4 MRPS30 MSN MT2A MTCL1 MTDH MTHFD1 MTHFR MTOR MTPAP MTR MTRR MUC1 MVD MYB MYD88 MYDGF MYH9 MYT1L NAAA NACC1 NACC2 NALCN NANS NARS1 NAV2 NBN NBPF1 NCAM1 NCS1 NDN NDUFS2 NDUFS3 NEDD4L NEFH NEFL NF1 NFATC1 NFE2L2 NFKB1 NFKBIA NFKBIL1 NHS NINJ1 NIPSNAP1 NKTR NLGN1 NLGN2 NLN NLRP3 NMB NMNAT2 NMU NOL3 NOS1 NOS2 NOS3 NPB NPBWR1 NPEPPS NPFF NPFFR2 NPM1 NPPB NPPC NPR3 NPTX1 NPY NPY1R NPY2R NR1H2 NR2C2 NR2F6 NR3C1 NR3C2 NRG1 NRIP1 NRM NRP1 NRXN3 NSD1 NSF NSRP1 NT5C2 NT5E NTN1 NTRK2 NTSR1 NTSR2 NUDT16L1 NXF1 OPN4 OPRK1 OPRL1 OPRM1 ORAI1 OXER1 OXT OXTR P2RX2 P2RX3 P2RX4 P2RX5 P2RX6 P2RX7 P2RY1 P2RY12 P2RY6 P4HB PAK1 PAK3 PAM PANK2 PANX1 PAPOLA PAX6 PC PCNA PCSK1N PCSK2 PCSK6 PCYT1A PDAP1 PDCD1 PDE4A PDE5A PDGFC PDIA2 PDK1 PDLIM5 PDPN PDXK PDYN PEG10 PELI1 PENK PER1 PER2 PER3 PGPEP1 PHACTR1 PHF20 PHLDA2 PICK1 PIEZO2 PIK3CA PIK3CB PIK3CD PIK3IP1 PIK3R1 PIM1 PINK1 PIP PIP4K2C PIP5K1C PIRT PKD2L1 PLA2G15 PLA2G4A PLAG1 PLAT PLAU PLB1 PLCB1 PLCB4 PLCE1 PLCL1 PLP1 PLS3 PLXNB1 PLXNB2 PMP22 PNKP PNOC POC1A POLDIP2 POMC POMK POR POU2F1 PPARA PPARGC1A PPIG PPP1CB PPP1R12A PPP1R1A PPP1R1B PPP1R9B PPP3CA PPP5C PPT1 PRB1 PRCP PRDM12 PRDM16 PRDM6 PRDX2 PRF1 PRKAA1 PRKAA2 PRKAB1 PRKAR1B PRKCA PRKCB PRKCD PRKCE PRKD1 PRKG1 PRLHR PRNP PROKR1 PROS1 PRPF31 PRPS1 PRRT2 PRSS1 PRX PSAT1 PSEN1 PSEN2 PSIP1 PSMC5 PSMG1 PSPH PSPN PTAFR PTEN PTGDS PTGER1 PTGER2 PTGER3 PTGER4 PTGES PTGIR PTGS2 PTH2 PTHLH PTK2B PTN PTPN1 PTPN11 PTPN5 PTPRD PTPRZ1 PTRH1 PTX3 PVALB PYCARD PYY QRFP RAB23 RAB3D RAB7A RAB7B RAB8A RABGAP1L RABGGTA RAMP1 RAP1A RAPGEF3 RARB RARRES2 RASA1 RASD2 RBM45 RBM8A RECQL4 RELA RELN RENBP REST RET RETN RETREG1 RGS12 RGS4 RGS6 RGS9 RHBDF2 RICTOR RIDA RNF19A RNF213 ROM1 RP9 RPGR RPS21 RPS27 RPTOR RRAD RSPH1 RSU1 RTN3 RUNX2 RYR1 S100A10 S100A8 S100B S1PR1 S1PR2 SAFB SAMD4A SCARA3 SCD SCG2 SCN1A SCN2A SCN2B SCN3A SCN3B SCN4A SCN9A SCT SDHD SEC14L2 SEC23A SELENBP1 SELENOI SELENOP SELPLG SEMA4C SEMA6A SEPHS1 SERPINA1 SERPINA3 SERPINA6 SERPINB2 SERPINI2 SESN2 SETD2 SETD7 SETMAR SFN SFRP2 SFSWAP SGCA SGK3 SGSH SGSM3 SH2B2 SH3BP2 SHANK2 SHANK3 SHC1 SHMT1 SIGMAR1 SIRT1 SKAP2 SKP2 SLA SLC11A2 SLC12A2 SLC12A4 SLC12A5 SLC12A6 SLC15A2 SLC17A6 SLC17A7 SLC17A8 SLC17A9 SLC1A2 SLC22A4 SLC24A3 SLC25A19 SLC26A4 SLC2A1 SLC30A3 SLC32A1 SLC35A1 SLC35D2 SLC40A1 SLC52A1 SLC67A1 SLC6A1 SLC6A3 SLC6A6 SLC6A8 SLC9A6 SLIT2 SLMAP SMAD2 SMAD3 SMARCB1 SMC3 SMG1 SMIM10L2A SMIM10L2B SMIM20 SMR3A SMS SMUG1 SNAP25 SNRPG SOAT1 SOD1 SOD2 SORT1 SP4 SPAG9 SPARC SPATS2L SPECC1L SPEN SPHK2 SPINT2 SPNS1 SPON1 SPP1 SPR SPTBN1 SPTLC1 SPTLC2 SPX SRD5A1 SRGN SRI SRR SSB SST SSTR4 ST3GAL4 ST8SIA1 STAR STARD13 STAT1 STAT3 STAT6 STK11 STK39 STMN1 STS STX1A STXBP3 SUGCT SULT4A1 SUV39H2 SVEP1 SYN2 SYN3 SYNE1 SYNM SYT1 SYT16 TAAR2 TAC1 TAC4 TACR2 TAL1 TAMALIN TAOK3 TAP2 TAT TBC1D9 TBCA TBPL1 TBX1 TCEA1 TCF3 TCP1 TEK TERF1 TESC TET1 TF TFCP2 TFF1 TFPI TFRC TG TGFB3 TGFBI TGFBR1 TH THBD THBS1 THBS2 THBS4 THOP1 TIMP1 TIMP2 TIMP3 TIPIN TKTL1 TLR2 TLR3 TLR4 TLR5 TLR9 TLX3 TM7SF2 TMED7 TMEM100 TMEM165 TMEM97 TMPRSS6 TNF TNFAIP6 TNFRSF10B TNFRSF11B TNFRSF1A TNPO1 TP53INP2 TPO TRAF3IP2 TRAF6 TRAIP TRAM1 TRAP1 TRH TRIM21 TRIM37 TRIP12 TRPC1 TRPC4 TRPC5 TRPM2 TRPM3 TRPM6 TRPV1 TRPV2 TRPV3 TSC1 TSKU TSPAN31 TSPO TST TTN TTR TUSC2 TWIST1 TWSG1 TXNIP TXNRD2 TYMS TYRP1 UBE2I UBE2Z UCHL1 UCP2 UMOD UPK3A USE1 USO1 USP5 USP9X UTS2R VDAC1 VEGFA VIM VIP VIPR1 VPS51 VSNL1 WAS WASF2 WDR20 WDR3 WNK1 WNT5A WWP2 XBP1 XPO1 YAP1 YWHAZ YY1 ZAP70 ZBTB20 ZC4H2 ZFHX2 ZFTRAF1 ZIC3 ZMIZ1 ZNF143 ZNF35 ZNF429 ZNF469 ZNF555 ZSCAN20
Column: jop-163-e759-s004.xlsx-Sheet1-Pain-related_genes

Paper: PMC8940732
